Paper: PMC6946110
Gene lists read by software from the paper's tables and supplementary files (Rummagene). Names were converted to human gene symbols, whatever the organism studied; row order is not kept.

Column: en-28-720_supple.xlsx-Cell_Lysate_NormalizedData-Unnamed_1
Caption: in Table 3, sorted in descending order by the fold change (complete data in **supplemental file S1**)
Genes (573): PYCARD IL2 TRAF5 ITGB1 CCR10 KLRK1 C1QB PRKCD KLRD1 ICAM5 CCL16 IDO1 CFI FADD CR2 RAG1 PLAAT4 NCR1 EGR2 IL12RB1 KIR3DL1 IKZF1 VCAM1 XCL1 MAF IKZF2 TNFRSF14 CDKN1A TP53 IL19 PDCD1LG2 PIGR XCR1 RORC C8B ADA NCAM1 PLA2G2A CD28 NFATC3 HRAS TNFSF4 HAMP CD160 IGF2R CCR5 LAMP3 CD79B CD2 IKZF3 ICAM3 TRAF1 CD7 CD8B ATG16L1 GZMB CXCL12 GP1BB CFD FKBP5 MRC1 SMAD3 GBP1 CD19 CTNNB1 HLA-A ELP1 HPRT1 ITGAM IL13 TFRC LILRB4 HFE FCER1G GFI1 GBP5 IL18 SYK TAPBP IFNL1 TGFB1 JAK1 MAPK1 IL18R1 KLRC2 ICOS IL23R BST1 CCL8 UBE2L3 KLRB1 BCL3 TAL1 S100A9 STAT6 IL32 SIGIRR TNFRSF13B STAT5B SMAD5 MR1 IL1B CSF3R TNFSF10 IL2RA TNFSF8 IL26 CISH IL6 MALT1 IRF7 CIITA TAGAP CLEC7A MASP1 LAG3 HLA-DRB3 DEFB4A DPP4 ICAM2 ITGAE STAT4 CLU NFKBIZ FN1 BCL10 IRAK3 BST2 RAG2 MAP4K4 C1R RELA HLA-DPB1 IL21R IL1R2 CD48 CD6 CXCR6 STING1 ITLN2 FOXP3 TBX21 NFATC1 CD276 BID C6 IFIT2 C8A GZMA PSMB8 CXCL11 TNFSF13B HLA-DRA ABCF1 IL1A KIR3DL2 EEF1G ABL1 IL6ST GAPDH LILRB5 ATG7 IL5 CSF1 ITGB2 CSF1R IRAK2 CTSC KLRC3 LILRA4 TLR5 VTN CLEC4E PTPN2 IFI35 CD22 ZBTB16 CFP MIF CCL18 CD34 CD1A IL18RAP SDHA CX3CR1 TRAF4 NOTCH2 GPR183 TGFBR1 C1QBP KLRG1 IRAK1 IL11RA TNF ITGA5 CSF2 IL17F ZAP70 CD9 DEFB103B IL4R IL3 SOCS3 PSMB7 MUC1 CTSS CXCL2 OAZ1 CRADD HLA-DPA1 SH2D1A XBP1 PTGER4 IL15 MS4A1 CSF2RB CD55 PPARG TBK1 NLRP3 CD58 IL2RB IL33R TCF4 LITAF TIGIT S100A8 NCF4 GATA3 PRDM1 TLR3 C1S CD40 NFKB2 PECAM1 KLRC1 CD14 NFATC2 LILRA3 IRF8 LIF CCR2 PPIA ITGA4 BATF3 LAIR1 C3 CTSG CCR6 CXCR1 CD99 ICOSLG FAS MCL1 DUSP4 CLEC6A CASP2 CD44 SLC2A1 IFIH1 LILRB1 CD96 LY96 IL1RAP GNLY STAT3 MAPK14 CXCR4 RELB APP C8G TNFRSF1B BAX PSMB10 C7 LILRA6 FYN TNFRSF13C CASP1 IL23A CXCR2 STAT2 TLR1 BTLA THY1 CXCL10 CD79A SELPLG NOS2 IL17A SOCS1 CD3D KLRF1 CUL9 TNFAIP3 GUSB IL12B CD8A ATM TGFBR2 CYBB TNFSF12 BCAP31 CCR1 ATG10 MBL2 TLR7 PLAU AICDA CXCL1 IL36R HLA-B S1PR1 IL12A PRF1 TNFRSF9 IL4 LCP2 FCGR2A IL16 PSMB9 IRF4 CEACAM8 KLRG2 ATG5 CDH5 FCGR2B ARHGDIB CCRL2 KCNJ2 ETS1 BCL2 SLAMF1 TLR9 TLR4 CCL11 PDGFRB SKI NT5E PPBP STAT5A CCND3 EBI3 CEACAM1 BCL2L11 MYD88 CASP8 TAP2 IL22RA2 IFI16 LEF1 LTA LTB4R IFNAR1 TYK2 HLA-DMB MBP HLA-DOB ITGA2B CD274 IFNA2 MAPK11 CXCL8 ZEB1 ABCB1 MASP2 ITGAX DEFB1 IRF1 IL20 CMKLR1 CCL26 IL1R1 CD3E FCGRT CFB CD86 GZMK CCL22 LILRA2 CD80 NFIL3 CR1 IL10RA JAK2 AIRE CEACAM6 IKBKE TUBB CD27 EGR1 POU2F2 CD53 TNFRSF11A PTK2 IRAK4 BATF IKBKB TNFRSF10C CD5 SPP1 PDGFB LTB4R2 IL21 FCAR C5 CCL19 STAT1 IRGM LCK SLAMF7 PDCD1 ARG2 MSR1 CD4 LGALS3 CCL3 PSMD7 SELL TGFBI CAMP TNFRSF4 C4BPA PTGS2 RTRAF IFNB1 FCER1A IRF3 LTF POLR1B HLA-DQA1 TNFAIP6 ARG1 LILRA5 KLRF2 BLNK RPL19 ALAS1 PLAUR EOMES CLEC4A CD164 CXCL13 CCL20 MAP4K1 CD40LG CCR7 CD46 TNFSF11 TRAF2 TLR8 CD209 CASP10 MARCO CCL4 ICAM4 NOD2 NFKB1 IL22 PTPN22 JAK3 CD247 CCL13 CD24 CD1D TRAF6 TOLLIP IL7 PSMB5 RAF1 HLA-DRB1 IL7R SELE ITLN1 DEFB103A CX3CL1 IL1RN HAVCR2 CXCR3 CCL24 CLEC5A GPI NFKBIA IKBKG PLA2G2E CCR8 CASP3 AHR LILRA1 CD83 CXCL9 SLAMF6 PTAFR CCL15 TICAM1 PSMC2 KIT IFNG ITGAL CD36 PAX5 PDCD2 C1QA MX1 CD59 CD163 CCL2 PML LILRB2 TLR2 IL27 BTK RUNX1 POLR1G MAP4K2 POLR2A HLA-C TCF7 CCL7 CARD9 C9 KIR3DL3 IFNGR1 TAP1 ICAM1 LILRB3 TRAF3 PTPN6 CCL23 MAPKAPK2 IFNAR2 IL17B ATG12 C2 CFH SRC IL6R TNFRSF8 LTBR TBP CHUK IL2RG CD82 CCL5 NOTCH1 SERPING1 IL9 CD74 TIRAP CEBPB CD70 CD244 G6PD B2M ITGA6 TNFSF15 EDNRB IL13RA1 CD81 ENTPD1 ILF3 IFNL2 NOD1 KLRC4 B3GAT1 BCL6 IRF5 IFITM1 MME TNFRSF17 HLA-DMA IL10 HLA-DQB1
